Paper: PMC12802792
Source: Rummagene, which extracts columns of genes from supplementary tables. Genes are given as human symbols even where the study used another organism, and not in the table's order.

Column: fstro-01-903289.nxml-Table_4-Item
Genes (8): C2 C3 CD1D CYRIB F2 F3 PSMD1 RPS5
